Source: Rummagene, which extracts columns of genes from supplementary tables. Genes are given as human symbols even where the study used another organism, and not in the table's order.

Genes (5): EGFR KDR MAP2K7 HPR VEGFA
Column: ijms-18-00405.nxml--Molecular_Targets
Caption: and most of the developed drugs are also designed to target these paths [129]. **Table 1**  TEM-based drugs in clinical trials for HCC treatmentVEGFR, PDGFRVEGFR, FGFRVEGFRMEKEGFRVEGFHPRTGF-βFAPs

Paper: PMC5343939
